Paper: PMC3922387
Source: Rummagene, which extracts columns of genes from supplementary tables. Genes are given as human symbols even where the study used another organism, and not in the table's order.

Column: jcmm0015-0654.nxml--Gene
Caption: real-time PCR using the Roche LightCycler 480 PCR (Roche Applied Science). All primer sequences (**Table 2**)  Real-time PCR primer sequencesCaBP-9kCaBP-28kTRPV5TRPV6PMCA1PMCA2PMCA3PMCA4ATPaseIP3R1IP3R2IP3R3RyR1RyR2RyR3SERCA1SERCA2SERCA3VDAC1VDAC2VDAC3hOGG1HPRT1
Genes (17): ATP2A1, ATP2A2, ATP2A3, ATP2B1, ATP2B2, ATP2B3, ATP2B4, DNAH8, HPRT1, ITPR1, ITPR2, ITPR3, TRPV5, TRPV6, VDAC1, VDAC2, VDAC3
